Gene lists read by software from the paper's tables and supplementary files (Rummagene). Names were converted to human gene symbols, whatever the organism studied; row order is not kept.

Genes (10): ACTB, BBC3, BCL2, BECN1, CDKN1A, ERN1, GADD45A, GAPDH, MLKL, NFKB1
Column: 13205_2026_5096_MOESM5_ESM.docx-0-Gene

Genes (9): ACTB, BBC3, BCL2, BECN1, CDKN1A, ERN1, GADD45A, GAPDH, MLKL
Column: 13205_2026_5096_MOESM5_ESM.docx-1-Genes

Paper: PMC13694592
